Gene lists read by software from the paper's tables and supplementary files (Rummagene). Names were converted to human gene symbols, whatever the organism studied; row order is not kept.

Genes (9): BRCA2, NBN, JAGN1, MPL, WAS, CDAN1, PRF1, TERT, BRIP1
Column: diagnostics-15-00931.nxml-Table_2-Gene

Paper: PMC11988933
